Gene lists read by software from the paper's tables and supplementary files (Rummagene). Names were converted to human gene symbols, whatever the organism studied; row order is not kept.

Genes (19): ACAA1, CCDC47, CDH4, CDH5, CMYA5, COL11A1, COL4A2, FBLN7, FLNA, IFT172, MED1, MYO5A, NUP98, PYGM, SEMA5A, SLC22A16, SZT2, TCAF2, TNXB
Column: pone.0295851.s002.docx-0-Gene
Caption: a veterinary ophthalmologist. Primers were designed using Primer 3 [29] to flank the variant (**S2 Table**)  Primers for Sanger sequencing of filtered variants in the MOD OES case.(DOCX)  Click here for additional data file

Paper: PMC10754463
